Source: Rummagene, which extracts columns of genes from supplementary tables. Genes are given as human symbols even where the study used another organism, and not in the table's order.

Genes (25): ADAM12, ADGRG6, ASCL2, CSH1, CSH2, DIO2, DNMT3B, F3, FOXO4, FSTL3, HLA-G, HPGD, LAMA4, LRP2, LRRC32, MCAM, MKI67, MMP2, NOTCH2, NOTUM, PDE6H, PEG10, PLOD2, SNAI1, TEAD4
Column: media-1.pdf-1-Target

Genes (6): CALD1, GAPDH, PLXDC2, S100A16, SERPINE2, TAGLN
Column: media-1.pdf-2-YAP1

Genes (1211): AADACL3, ABCD1, ABCG2, ACAN, ACAT2, ACBD3, ACER2, ACSL4, ACTN1, ACTN4, ACVRL1, ADA, ADAM12, ADAM19, ADAM8, ADAM9, ADAMTS1, ADAMTS20, ADAMTSL4, ADAR, ADGRG6, ADM, AFAP1, AFAP1L1, AFF1, AHCY, AHSA1, AIF1L, AK5, AKT1S1, ALDH3B2, ALDH4A1, ALYREF, ANGPT4, ANKRD13A, ANKRD24, ANLN, ANO6, ANP32B, ANTXR2, ANXA1, ANXA4, ANXA5, ANXA6, ANXA8, AP3S1, AP5B1, APEX1, APLP1, APLP2, APMAP, APOC1, APOE, APP, ARF4, ARHGAP31, ARHGDIB, ARHGEF16, ARHGEF2, ARID3A, ARL6IP1, ARL6IP5, ARPC1B, ARPC2, ARPC5, ARRB1, ASAP3, ASCL2, ASS1, ATAD3B, ATF5, ATOSB, ATP11A, ATP13A2, ATP1A1, ATP5F1A, ATP5F1B, ATP5F1C, ATP5F1D, ATP5MC1, ATP5MC3, ATP5MF, ATP5MG, ATP5MJ, ATP5PB, ATP5PO, ATP6AP1, AURKA, AURKB, B2M, B3GNT7, B4GALT4, B4GALT7, BAD, BAG1, BASP1, BCAP31, BCAT1, BCAT2, BCL2L1, BGN, BIN2, BIRC5, BMP7, BNIP3L, BPGM, BRI3, BTF3, BTG1, BUB1B, BUB3, BZW2, C11orf24, C11orf98, C1QBP, C1QTNF6, C1orf115, C2orf72, C6orf132, CA2, CACYBP, CALD1, CALHM2, CALM2, CALR, CALU, CAPG, CASP4, CASTOR1, CBLB, CBS, CCDC69, CCKBR, CCNA2, CCNB2, CCNE1, CCNG1, CCNYL1, CCR1, CCT2, CCT3, CCT4, CCT5, CCT6A, CCT7, CCT8, CD151, CD276, CD46, CD55, CD59, CD63, CDA, CDC20, CDC25B, CDC37, CDC6, CDCA3, CDCA5, CDCA7, CDH5, CDK1, CDK17, CDKN1C, CDT1, CEACAM1, CEBPB, CENPV, CENPX, CEP131, CERCAM, CGA, CGB3, CGB5, CGB7, CGB8, CGN, CHCHD2, CHMP1B, CHPF, CHPF2, CHPT1, CHRM5, CHST7, CHSY1, CIRBP, CITED2, CKAP4, CKS2, CLDN3, CLDN4, CLDN6, CLDN7, CLIC3, CLN6, CLSTN3, CMAS, CMKLR2, CMTM3, CNN3, COA4, COBLL1, COL17A1, COL1A2, COL21A1, COL27A1, COL4A1, COL4A2, COL5A1, COLEC12, COLGALT1, COPB2, COPG1, CORO1B, COTL1, COX6C, COX7C, COX8A, COXFA4L3, CPM, CREB3L2, CRISPLD2, CRYAB, CRYZ, CS, CSE1L, CSF2RA, CSF2RB, CSGALNACT1, CSH1, CSH2, CST1, CTSB, CTSC, CTSD, CTSL, CTSZ, CXCR6, CYB5R3, CYC1, CYCS, CYFIP2, CYP11A1, CYP19A1, CYP2S1, CYSTM1, CYTH3, DAB2, DACT2, DAPK1, DAPP1, DBI, DBNL, DCTPP1, DDX21, DDX39B, DDX60, DDX60L, DENND1A, DEPDC7, DGKZ, DHFR, DHTKD1, DHX9, DIO2, DKK3, DLX5, DNM2, DNMT1, DNMT3B, DOCK5, DSC2, DSEL, DSG2, DSP, DUSP1, DUSP5, DUT, DYNC2I2, DYNLL1, DYSF, EBI3, EBNA1BP2, ECE1, ECM1, EDEM2, EEF1A1, EEF1B2, EEF1D, EEF1G, EEF2, EFHD2, EFNA1, EGFR, EHBP1, EIF1AX, EIF2S3, EIF3C, EIF3E, EIF3I, EIF3L, EIF3M, EIF4A1, EIF4B, EIF4G1, EIF5A, ELMO1, ELOVL2, ELOVL4, ENG, ENO1, ENSA, EPAS1, EPCAM, EPOR, EPSTI1, ERBB2, ERBB3, ERGIC1, ERH, ERVFRD-1, ERVH48-1, ERVV-1, ERVV-2, ESAM, EVA1B, EVI5L, EXOSC8, EXTL3, EZR, F11R, F2RL1, FABP5, FABP7, FADS1, FADS3, FAM107B, FAM114A1, FAM219A, FAM234A, FAM43A, FANCI, FAT2, FAU, FBL, FBLIM1, FBLN1, FBLN5, FBN1, FBN2, FBXO32, FDX1, FEN1, FERMT2, FGFR1, FGFRL1, FHDC1, FHOD3, FIS1, FKBP3, FKBP9, FLNB, FLT1, FLT4, FMNL2, FN1, FNDC3B, FOS, FOSL2, FOXM1, FOXO4, FSTL1, FSTL3, FUCA2, FURIN, FUS, FYB1, G6PD, GAA, GAB2, GABARAPL1, GADD45A, GADD45G, GALNT1, GALNT2, GALNT7, GAPDH, GAST, GATA2, GATA3, GCH1, GCM1, GCN1, GDF15, GGCT, GGCX, GINS1, GJA5, GLB1, GLUD1, GLUL, GM2A, GMPS, GNAI1, GNAI2, GNG12, GNG4, GNS, GPAM, GPC1, GPC4, GPI, GPR146, GPR32, GPR78, GPX3, GPX4, GPX8, GRB2, GRHL1, GRINA, GRN, GSR, GSTA4, GTPBP2, H1-2, H2AC18, H2AC6, H2AX, H2AZ1, H2BC12, H2BC4, HAPLN3, HDAC5, HDGF, HDLBP, HEG1, HELLS, HELZ2, HERPUD1, HES2, HEXB, HEXIM1, HIGD2A, HIP1, HLA-C, HLA-E, HLA-G, HMGA1, HMGB1, HMGB2, HMGCS1, HMGN1, HMGN2, HMOX1, HNRNPA1, HNRNPA2B1, HNRNPA3, HNRNPC, HNRNPD, HNRNPDL, HNRNPF, HNRNPM, HOPX, HPCAL1, HPDL, HPGD, HS6ST1, HSD11B2, HSD17B1, HSD17B10, HSD17B12, HSD3B1, HSP90AA1, HSP90AB1, HSP90B1, HSPA2, HSPA5, HSPA9, HSPB1, HSPB8, HSPD1, HSPE1, HSPG2, HTATSF1, HTRA1, HTRA4, HUNK, IDH1, IFI27, IFI30, IFI35, IFI6, IFIH1, IFIT1, IFIT3, IFITM1, IFITM3, IGFBP2, IGSF3, IGSF8, IL10RB, IL1R1, IL1RAP, IL2RB, ILF3, IMPDH2, INF2, INHA, INPP5B, INPPL1, INSR, IPO5, IQSEC1, IRF9, ISG15, ISM2, ITGA1, ITGA3, ITGA5, ITGA6, ITGB1, ITGB5, ITM2B, ITM2C, IWS1, JAK1, JUND, JUP, KCNK5, KCTD12, KDELR1, KDELR2, KDELR3, KHSRP, KIF20A, KIF22, KIF2C, KIFC1, KISS1, KLHL5, KPNA2, KRT19, KRTCAP2, L1TD1, LAMA1, LAMA4, LAMC1, LAPTM4A, LARGE2, LBR, LDB1, LDHA, LDHB, LDLR, LEP, LGALS1, LGALS13, LGALS3, LGALS3BP, LGMN, LHFPL6, LIFR, LIG1, LIPA, LMNB1, LMNB2, LOXL1, LRP1, LRP10, LRP2, LRPPRC, LRRC15, LRRC32, LSM2, LTBP1, LTBR, LVRN, LY6E, LY6K, M6PR, MAFF, MAGEA4, MAGED1, MAGED2, MAGED4, MAMDC2, MAN1A2, MAN1C1, MAOA, MAP1LC3B, MAP4, MAP7D1, MAPK8IP2, MAPRE3, MARCKS, MARCKSL1, MARVELD1, MBNL2, MBOAT7, MCAM, MCM10, MCM2, MCM3, MCM4, MCM5, MCM7, MDH2, MFAP2, MFAP5, MFSD2A, MGAT1, MGAT3, MGAT4A, MGAT5, MGLL, MICAL1, MICALL2, MIDN, MKI67, MKNK2, MMP11, MMP14, MMP15, MMP2, MOB3A, MOGS, MORC4, MORF4L1, MORF4L2, MPP7, MRC2, MRFAP1, MRLN, MRPL11, MRPL23, MRPL3, MRPL37, MRPL4, MRPS12, MRPS15, MRPS27, MRPS34, MRTO4, MSMO1, MSN, MT-ATP6, MT-ATP8, MT-CO1, MT-CO2, MT-CO3, MT-CYB, MT-ND1, MT-ND2, MT-ND3, MT-ND4, MT1E, MT1F, MT1X, MTHFD1, MTSS2, MUCL1, MX1, MXD4, MXRA7, MXRA8, MYBL2, MYCL, MYCN, MYDGF, MYL4, MYL6, MYLIP, MYO1B, MYO1C, MYO1D, MYO1E, MYO7A, MZT2A, MZT2B, N4BP3, NACA, NAP1L1, NASP, NAV1, NAXE, NBPF14, NCAPD2, NCAPG, NCKAP5L, NCOA4, NCOR2, NCSTN, NDRG1, NDUFB1, NDUFB9, NDUFC2, NDUFS5, NDUFS6, NDUFV1, NECTIN1, NENF, NES, NFYB, NHERF1, NIBAN2, NID2, NME1, NME2, NONO, NOP16, NOP53, NOP56, NOS2, NOTCH2, NOTUM, NPLOC4, NPM1, NRBP1, NRIP1, NRP1, NSF, NSG1, NT5E, NTAN1, NTN4, NUCB2, NUCLEOLIN, NUDC, NUP210, NUP62, NUSAP1, OAF, OAS2, OAS3, OLA1, OPN3, ORC1, ORC6, OVOL1, P4HB, PA2G4, PABPC4, PAICS, PALLD, PAM, PAPPA, PARP1, PARP12, PARP14, PARP9, PARVA, PBXIP1, PCLAF, PCNA, PCSK1N, PCSK5, PDCD1LG2, PDCD4, PDE4DIP, PDE6H, PDIA3, PDIA4, PDIA5, PDLIM1, PDLIM5, PEG10, PEG3, PFKFB4, PFKP, PGAP6, PGF, PHB2, PHLDA2, PHYH, PIGS, PIM1, PIM3, PINK1, PIPOX, PITX1, PKMYT1, PKN1, PKP2, PLA2G10, PLA2G7, PLAC8, PLCD4, PLD3, PLEKHO2, PLIN2, PLK1, PLK2, PLOD1, PLOD2, PLOD3, PLS3, PLSCR1, PLTP, PLXDC2, PLXNB2, PNKD, PNP, PNPLA2, PNRC1, POLR2E, POLR2L, PPA1, PPARG, PPFIBP2, PPIB, PPM1N, PPME1, PPP1CC, PRC1, PRCP, PRDX2, PRDX3, PRDX4, PRKAG2, PRKCZ, PROCR, PRPF19, PRSS22, PRSS8, PSAP, PSCA, PSG1, PSG2, PSG3, PSG4, PSG5, PSG6, PSG9, PTGES, PTGES3, PTK2B, PTMA, PTMS, PTN, PTPRF, PTTG1, PXDC1, PXDN, PXN, PYCR1, QSOX1, RAB11FIP4, RABAC1, RACK1, RAI14, RALBP1, RAN, RANBP1, RAP1B, RAP2B, RBMX, RCC1, RCC2, RCN1, RCN3, REEP6, RFC2, RFC3, RFLNB, RGS10, RHOBTB3, RNASEH2A, RNASEK, RNPS1, RPA2, RPL10, RPL10A, RPL11, RPL12, RPL13, RPL13A, RPL14, RPL15, RPL17, RPL18, RPL18A, RPL19, RPL21, RPL22, RPL23, RPL23A, RPL24, RPL26, RPL27, RPL27A, RPL28, RPL29, RPL3, RPL30, RPL31, RPL32, RPL34, RPL35, RPL35A, RPL36, RPL36A, RPL36A-HNRNPH2, RPL37, RPL37A, RPL38, RPL39, RPL4, RPL41, RPL5, RPL6, RPL7, RPL7A, RPL8, RPL9, RPLP0, RPLP1, RPLP2, RPN1, RPS10, RPS11, RPS12, RPS13, RPS14, RPS15, RPS15A, RPS16, RPS17, RPS18, RPS19, RPS2, RPS20, RPS21, RPS23, RPS24, RPS25, RPS26, RPS27, RPS27A, RPS28, RPS29, RPS3, RPS3A, RPS4X, RPS5, RPS6, RPS7, RPS8, RPS9, RPSA, RRBP1, RRM1, RRM2, RTN2, RTN4R, RUVBL2, S100A10, S100P, SACK1G, SAPCD2, SARAF, SARS1, SASH1, SAT1, SCAMP2, SCARB2, SCUBE3, SDC1, SDC3, SDF4, SDK2, SEC23A, SEC24D, SEC31A, SELENOM, SEMA4B, SEMA4C, SEPTIN11, SEPTIN3, SEPTIN9, SERBP1, SERF2, SERINC1, SERINC2, SERINC3, SERPINB6, SERPINB9, SERPINE1, SERPINE2, SERPINF1, SERPING1, SERPINH1, SESTD1, SET, SF3B5, SFRP1, SH2D4A, SH3BP4, SH3GLB1, SH3PXD2A, SH3PXD2B, SHISA5, SIAH2, SIDT2, SIGLEC6, SIRPA, SLBP, SLC16A3, SLC16A4, SLC18A3, SLC23A2, SLC25A15, SLC25A3, SLC25A5, SLC25A6, SLC27A2, SLC29A1, SLC2A3, SLC2A8, SLC39A6, SLC39A7, SLC39A8, SLC44A2, SLC49A4, SLC6A11, SLC6A2, SLC6A4, SLC7A6, SLC7A7, SLCO4A1, SLFN5, SLIRP, SMAD3, SMC1A, SMPD4, SNAI1, SNAP23, SNRNP70, SNRPA, SNRPB, SNRPC, SNRPD1, SNRPD2, SNRPE, SNRPF, SNRPG, SOD3, SORBS1, SOWAHD, SPAG5, SPARC, SPSB3, SRM, SRP9, SRSF1, SRSF2, SRSF3, SRSF7, SSB, SSBP1, SSR2, SSR4, SSRP1, ST3GAL1, STAT1, STAT2, STAT6, STC2, STOML2, SUMO3, SUPT16H, SURF4, SWAP70, SYDE1, SYNE3, TAC3, TACC3, TAP1, TAP2, TAX1BP1, TBC1D1, TBC1D10A, TBL1X, TBX2, TCEAL4, TCF7L1, TEAD3, TEAD4, TECR, TENT5A, TET3, TFAP2A, TFDP1, TFPI, TFPI2, TGFB1, THEM5, TIAM1, TIMCC, TIMM10, TIMP1, TIMP2, TIMP3, TK1, TKT, TLE3, TLE5, TLE6, TLN1, TMA7, TMCO4, TMED3, TMED9, TMEM134, TMEM184B, TMEM214, TMEM50A, TMEM59, TMEM97, TMPO, TMSB10, TNFAIP2, TNFRSF8, TNS3, TOM1L2, TOMM40, TOMM5, TOMM6, TOMM7, TOP2A, TP53I11, TPGS2, TPI1, TPM1, TPM2, TPRG1L, TPT1, TPX2, TRAF3, TRAK1, TRAP1, TREML2, TRIM14, TRMT112, TSC22D1, TSPAN9, TSPO, TTLL12, TTR, TTYH3, TUBA1B, TUBB, TUBB4B, TUBB6, TUFM, TUSC3, TYMP, TYMS, UBA1, UBA52, UBALD1, UBALD2, UBASH3B, UBB, UBC, UBE2C, UBE2D3, UBE2H, UBE2L6, UGP2, ULK1, UNC13D, UNG, UQCRH, USF2, USP32, UXS1, VASP, VDAC1, VDAC3, VGLL3, VSIR, WBP2, WFS1, WIPF1, WIPI1, WIPI2, WNT11, WNT7A, XAF1, XAGE2, XAGE3, XBP1, XCR1, XRCC4, XRCC5, XRCC6, YAP1, YBX1, YIF1A, YIPF2, YIPF3, YPEL2, YPEL3, YPEL5, YWHAH, ZFAND3, ZMIZ1, ZNF703, ZNRF3, ZWINT
Column: media-2.xlsx-Sheet1-Dataset_S1_Differentially_regulated_transcripts_identified_by_RNA-seq_analysis_in_differentiated_human_TS_cells_following_CHIR99021_treatment

Genes (433): ACSL3, ACSL4, ACTA1, ACTG2, ADAM12, ADAM19, ADAM8, ADAMTS20, ADGRG6, AFAP1, AGRN, AIF1L, ANKRD13A, ANKRD24, ANTXR2, ANXA1, ANXA3, ANXA5, APLP2, APOC1, APOE, ARHGAP31, ARHGDIB, ARID3A, ARL6IP5, ARPC1B, ARPC2, ASAP3, ASCL2, B2M, B3GNT7, BCAT1, BCL2L1, BGN, BIN2, BZW2, C12orf75, C19orf33, C1QTNF6, C1orf115, C2orf72, C3, CALD1, CALR, CALU, CAST, CAVIN1, CBLB, CBR1, CCKBR, CCN1, CCNE1, CCR1, CD24, CD276, CD63, CD81, CD99, CDA, CDK7, CDKN1A, CDKN1C, CEBPB, CGA, CGB3, CGB5, CGB8, CGN, CKAP4, CLDN3, CLDN4, CLDN6, CLIC1, CLU, CMKLR2, CMTM3, CNN3, CNPY2, COL1A2, COL21A1, COL27A1, COL4A1, COL4A2, COL5A2, COL6A1, COLGALT1, COTL1, COX6C, COXFA4L3, CPM, CRIM1, CRIP1, CROT, CSF2RB, CSH1, CSH2, CST3, CTSL, CXCL16, CYB5A, CYP11A1, CYSTM1, DDAH1, DDB1, DDR1, DEPDC7, DIO2, DLX5, DNM2, DSEL, DUSP14, DYNLL1, DYSF, EDEM2, EEF1A1, EEF2, EFNA1, EGLN3, EHD2, EIF1, EIF4A1, EIF4G2, ELMO1, ELOVL5, EMILIN2, ENPEP, EPAS1, EPCAM, EPHA2, ERBB2, ERGIC3, ERVV-1, F2RL1, F3, FABP7, FADS2, FADS3, FAT2, FBLN1, FBN2, FDPS, FERMT2, FGFR1, FLNA, FLNC, FN1, FOLR1, FSTL3, FTH1, FTL, FYB1, FZD5, GAA, GAB2, GALNT1, GALNT11, GAS6, GATA2, GCM1, GCN1, GDF15, GJA1, GJA5, GLUD1, GM2A, GNAS, GNG4, GPR32, GPR78, GPRC5A, GPX1, GRB2, GSTA4, GSTO1, HAPLN3, HDLBP, HEG1, HEXB, HINT1, HLA-B, HLA-E, HLA-G, HMGA1, HMOX1, HOPX, HPGD, HSD17B1, HSP90AB1, HSP90B1, HSPA2, HSPA5, HSPA8, HSPB8, HSPG2, HTRA1, HTRA4, HUNK, IDH1, IFI27, IFI30, IFI6, IFITM1, IFITM3, IGF2, IGFBP2, IGSF3, IGSF8, IL1R1, IL1RAP, IL32, IMPA2, ISG15, ISM2, ISYNA1, ITGA1, ITGA3, ITGA5, ITGB1, ITGB4, ITM2B, KCTD12, KDELR1, KRT17, KRT18, KRT8, LAMA1, LAMA4, LAMA5, LAMB3, LAMC1, LAMC2, LASP1, LGALS1, LGALS3, LGMN, LHFPL6, LIFR, LIPA, LRP2, LRRC32, LVRN, LY6E, LYPD3, MAGED1, MAMDC2, MBNL3, MCAM, MFAP2, MFAP5, MGAT5, MMP14, MMP15, MMP19, MMP2, MORF4L2, MT-ATP6, MT-CO2, MT-CO3, MT-ND1, MT-ND4, MT1X, MXRA8, MYCL, MYCN, MYH14, MYL6, MYL9, MYO1D, MYO1E, MYO7A, NAV1, NDUFS6, NECTIN2, NES, NID2, NLRP2, NOTCH2, NOTUM, NPPB, NRBP1, OLR1, OST4, P4HB, PAGE4, PALM2AKAP2, PAPPA, PDE6H, PDIA3, PDIA5, PDLIM1, PFKP, PGF, PHLDA2, PIPOX, PKM, PLA2G7, PLK2, PLOD1, PLOD2, PLOD3, PLTP, PLXDC2, PPARG, PPIB, PPME1, PRCP, PRKAG2, PRKCZ, PROCR, PRR5, PRSS12, PSG3, PSG9, PTK2B, PTMS, PTPRF, PXDC1, PXDN, PYCR1, QSOX1, RAB25, RAI14, RCN1, RPL27A, RPLP0, RPN1, RPS24, RPS6, RRBP1, RTN4, RTN4R, S100A10, S100A13, S100A16, S100A4, S100A6, S100P, SAT1, SCCPDH, SCD, SDC1, SDCBP, SDF4, SEC31A, SEMA4B, SEMA6A, SEPTIN3, SEPTIN9, SERPINB6, SERPINE2, SERPINH1, SFN, SH3GL3, SH3PXD2B, SLC17A5, SLC18A3, SLC1A3, SLC25A15, SLC25A23, SLC2A3, SLC44A2, SLC6A11, SLC7A4, SLC7A7, SLC7A8, SLCO4A1, SMAD3, SMPDL3A, SMS, SNAI1, SPARC, SPINT1, SPINT2, SPTAN1, SPTBN1, SSR2, SSR4, ST14, STS, STT3B, SULF2, TAC3, TACSTD2, TAGLN, TAP1, TCEAL4, TFPI, TFPI2, TFRC, THBS1, THEM5, TIMP1, TIMP2, TIMP3, TJP2, TLE5, TLN1, TLR7, TM7SF3, TMED3, TMED9, TMSB10, TMSB4X, TNFRSF12A, TNIP1, TNS3, TP53I11, TPGS2, TPM1, TPP2, TRIM16, TRIM29, TSPAN15, TSPO, TTYH3, TUBA1A, TUBA1B, TUBB2A, TUBB2B, UBALD2, UBC, UXS1, VAMP8, VASP, VGLL3, WFDC2, WIPF1, WIPI1, WNT6, YWHAH, ZFP36L1, ZNG1F, ZYX
Column: media-3.xlsx-Sheet1-Dataset_S2_Differentially_regulated_transcripts_identified_by_RNA-seq_analysis_in_differentiated_human_TS_cells_following_NOTUM_knockdown

Paper: PMC10888853
